Paper: PMC3875779
Gene lists read by software from the paper's tables and supplementary files (Rummagene). Names were converted to human gene symbols, whatever the organism studied; row order is not kept.

Column: v1.xml-Table_2-Gene
Genes (6): AKT1 AKT2 BRCA1 BRCA2 KRAS PTEN
